Source: Rummagene, which extracts columns of genes from supplementary tables. Genes are given as human symbols even where the study used another organism, and not in the table's order.

Genes (5): GAPDH, ITGB3, MMP9, S100A8, THBS1
Column: Supplementaryfile1.docx-0-Gene

Paper: PMC13616729
